Paper: PMC10314611
Gene lists read by software from the paper's tables and supplementary files (Rummagene). Names were converted to human gene symbols, whatever the organism studied; row order is not kept.

Column: 40001_2023_1159_MOESM2_ESM.xlsx-Table_S4_mRNAs_in_mRNA-modules-Table_S3_mRNAs_in_mRNA-modules
Caption: between HCM and NC, a total of 1194 mRNAs (549 upregulated and 645 downregulated), **2**  Additional file 2: Table S2. DEGs in HCM compared with NC groups. Table S3. miRNAs in miR-modules. Table S4. mRNAs in mRNA-modules
Genes (1906): AADAC AADACL2 AANAT ABCA4 ABCA8 ABCC9 ABCG1 ABCG2 ABCG5 ABHD17C ABHD3 ABITRAM ABLIM3 ACCS ACKR3 ACMSD ACSL4 ACTG2 ACTL6B ACTN1 ADAD1 ADAM15 ADAM21 ADAM22 ADAM29 ADAM7 ADAM9 ADAMTS12 ADAMTS20 ADAMTS6 ADAMTS8 ADAP2 ADCY2 ADCY6 ADCY8 ADCYAP1 ADGRB3 ADGRF5 ADGRG2 ADGRG3 ADGRG6 ADGRG7 ADGRL3 ADGRL4 ADH1A ADH1B ADH1C ADIG ADPRH ADPRS AFF2 AFP AGPAT3 AGXT2 AHI1 AKAP4 AKR1A1 ALAS2 ALDH1A2 ALDH1L1 ALDH2 ALDH3A1 ALDH7A1 ALPK3 ANGPTL1 ANGPTL5 ANHX ANKDD1B ANKRD30A ANKRD33B ANKRD62 ANKRD65 ANXA2 AOC3 AOX1 AP1S2 AP5B1 APCDD1 APELA APIP APLN APOB APOBEC1 APOC1 APOL5 ARHGAP28 ARHGAP42 ARHGEF10L ARHGEF17 ARHGEF25 ARHGEF37 ARL4D ARL6 ARPIN ARSF ARVCF ASB15 ASB4 ASB9 ASCL3 ASPA ASPRV1 ASZ1 ATG16L2 ATG2A ATL2 ATOH7 ATP13A5 ATP2C2 ATP5MJ ATP6V1G3 ATP7A AUTS2 AZGP1 B3GNT6 BACE1 BATF2 BCAN BCAT1 BCL2L14 BCL6B BCL7A BDH1 BDKRB1 BEND2 BEX1 BHLHE22 BHMT BICC1 BIK BMAL2 BMP10 BMP3 BMPR1B BMX BPIFA2 BPIFB6 BRCC3 BRDT BRF2 BRMS1L BSN BTBD17 BTN1A1 C10orf105 C10orf62 C10orf71 C10orf90 C12orf42 C16orf54 C17orf107 C19orf84 C1QA C1QTNF7 C1R C1orf185 C1orf53 C1orf94 C20orf202 C22orf42 C2CD3 C2orf78 C3 C3orf80 C4orf51 C5orf46 C5orf47 C6 C6orf132 C6orf58 C7orf33 C7orf57 C8orf34 C8orf88 C8orf89 C9 C9orf40 C9orf72 CA2 CA3 CA4 CA7 CA8 CABP2 CABS1 CACHD1 CACNA2D3 CACNB4 CACNG6 CADPS2 CALCA CALHM4 CAMK1D CAMKK1 CAPG CAPN14 CAPN9 CAPNS2 CAPRIN1 CAPS2 CAPZA3 CARD18 CASP1 CASP12 CASP14 CASQ1 CASR CATSPERD CAVIN2 CBR1 CBY3 CCDC148 CCDC149 CCDC15 CCDC150 CCDC158 CCDC171 CCDC181 CCDC184 CCDC198 CCDC27 CCDC73 CCDC80 CCDC85A CCDC86 CCDC89 CCKAR CCL13 CCL16 CCL26 CCN1 CCN4 CCN5 CCNDBP1 CCNE1 CCNG2 CCNJL CCR4 CCSER1 CD177 CD1A CD1D CD200 CD207 CD274 CD300E CD36 CD44 CD59 CD86 CD99L2 CDADC1 CDC45 CDC5L CDH11 CDH12 CDH20 CDH4 CDH6 CDH8 CDH9 CDK5R1 CDK5RAP3 CDK9 CDKN2B CDKN2D CDO1 CEACAM18 CEACAM3 CEP97 CERKL CERS3 CES5A CETN1 CETP CFAP20 CFAP20DC CFAP251 CFAP45 CFAP47 CFAP58 CFAP61 CFAP65 CFAP90 CFAP92 CFAP95 CFHR1 CFHR4 CFHR5 CFI CFTR CH25H CHAD CHAT CHCT1 CHEK2 CHI3L1 CHIA CHL1 CHMP5 CHP2 CHRM2 CHRNA5 CHRNB4 CHST9 CIB4 CIBAR2 CILP2 CIMIP2C CIMIP4 CISH CKAP2L CLCA2 CLCN5 CLDN1 CLDN10 CLDN16 CLDN18 CLDN4 CLEC14A CLEC17A CLEC9A CLN8 CLOCK CLP1 CLRN1 CLSTN2 CLTRN CLVS2 CMA1 CMTM2 CMTM8 CNBD1 CNGA1 CNGB3 CNKSR1 CNRIP1 CNTLN CNTN2 CNTNAP3 CNTNAP3B COCH COL1A1 COL1A2 COL20A1 COL22A1 COL25A1 COL28A1 COL3A1 COL5A3 COL8A1 COX8C COXFA4L2 CP CPA3 CPA4 CPA6 CPEB2 CPLX4 CPPED1 CPT1A CPVL CPXCR1 CPXM2 CPZ CREBRF CRH CRHR2 CRIP3 CRISPLD1 CRMP1 CRY1 CRYAA CRYGB CRYGC CSDC2 CSF2RB CSF3 CSMD2 CSMD3 CSN1S1 CST3 CST5 CTCFL CTNND2 CTSB CTSH CTSS CTXN3 CUBN CWC25 CX3CR1 CXADR CXCL10 CXCL12 CXCL13 CXCL6 CXCR1 CXCR2 CYBB CYLC1 CYLC2 CYP1B1 CYP26A1 CYP27C1 CYP2C19 CYP2C8 CYP2C9 CYP2F1 CYP3A43 CYP4A22 CYP4F2 CYP4F3 CYSTM1 CYTH4 DAB2IP DACH2 DACT1 DAOA DAPK2 DAZ2 DAZL DBN1 DCAF4L1 DCBLD1 DCDC1 DCDC2 DCHS2 DCLK1 DCLK2 DCLK3 DEFB103B DEFB104B DEFB108B DEFB112 DEFB113 DEFB114 DEFB125 DEFB129 DEFB131A DEFB135 DENND5B DEPDC1 DEPP1 DGKE DHH DHPS DHRSX DHX40 DIO3 DIPK2B DIRAS3 DIXDC1 DKK1 DKK4 DLX2 DLX3 DLX4 DMBT1 DMC1 DMP1 DMRT1 DMRT3 DMRTC2 DNAAF1 DNAH5 DNAH8 DNAI3 DNAJB12 DNAJB9 DNAJC13 DNAJC21 DNAJC22 DNAJC25 DNASE2B DOCK1 DPP10 DPP6 DPPA3 DPY19L2 DPY19L3 DRC10 DRD1 DRD5 DSC2 DSC3 DSEL DSG1 DTNA DUSP1 DUSP19 DUSP6 DUXA DYNC2H1 DYNLT4 E2F8 ECE2 ECSCR EFNB2 EGR2 EHD2 EIF4E1B ELAPOR2 ELOA2 ELOVL4 ELSPBP1 EMCN EMID1 EML1 EN1 ENDOU ENO4 ENTREP2 EOMES EPAS1 EPB41L3 EPB41L4B EPCAM EPCIP EPGN EPHA1 EPHA10 EPHA7 EPHB1 EPS15L1 EPS8 EPYC EREG ERF ERI2 ERICH2 ERICH5 ERLN ERV3-1 ETV1 EVA1A EXOC6B EXOC7 EYA2 EYA4 EZHIP F2 F2RL1 FA2H FABP5 FAM110B FAM124B FAM133A FAM163A FAM170A FAM174A FAM229B FAM24A FAM43A FAM43B FAM47C FAM53C FAM78B FAM8A1 FAM9B FAM9C FAP FASLG FAT1 FAT3 FATE1 FBN2 FBXO17 FBXO33 FBXO39 FBXO43 FBXO47 FCN1 FCRL4 FDCSP FGB FGD4 FGF1 FGF10 FGF21 FGF7 FGF8 FHDC1 FHIP1A FHOD3 FIGLA FIGN FIMP1 FKBP10 FLNC FLRT2 FMNL2 FMO3 FNBP1L FNDC11 FOLH1 FOXD4L5 FOXF2 FOXG1 FOXI1 FOXL2 FOXP2 FPR3 FRAT2 FREM1 FREM3 FRG2 FRG2C FRMD3 FRMD5 FRMD7 FRMPD4 FSCB FSIP2 FSTL4 FSTL5 FTMT FUOM FUT9 GABARAPL1 GABBR1 GABRA4 GABRA5 GABRA6 GABRG2 GALP GALR1 GAP43 GAPVD1 GARIN1A GARIN2 GARIN3 GAS1 GAS2L2 GASK1A GASK1B GBP3 GBP7 GC GCM2 GCNT7 GDA GDF6 GDPD2 GIMAP4 GIMAP8 GINS2 GJA3 GJA5 GJB3 GJB4 GJC3 GJD2 GK2 GKN2 GLCE GLI3 GLIPR1L1 GLP1R GLRA3 GNG10 GNG12 GNGT1 GNL1 GNRHR GOLIM4 GP5 GPN3 GPR139 GPR143 GPR158 GPR161 GPR17 GPR179 GPR19 GPR22 GPR26 GPR88 GPRC6A GPX4 GRAMD1C GRHL2 GRHL3 GRIA2 GRIA4 GRIK2 GRIN2B GRK3 GRK4 GRK7 GRM1 GRM4 GSG1L GSTA5 GSTO2 GSX2 GTF2H1 GTF2IRD1 GTSE1 GUCA1C GUCA2A GULP1 GXYLT2 H2AC19 H2AC6 H2BC1 H2BC18 H4C1 HACD1 HAND1 HAND2 HAS1 HAS2 HBA2 HBQ1 HCAR1 HCN1 HEBP1 HECW2 HEPACAM HES7 HEY1 HGF HHIP HIP1 HNF4G HNMT HOATZ HOMER1 HOXA9 HOXB5 HOXB6 HOXB8 HOXB9 HOXC8 HOXC9 HOXD11 HOXD12 HOXD9 HPD HRCT1 HRNR HS3ST5 HSD17B13 HSD17B4 HSD3B2 HSPA4L HSPB2 HSPB6 HSPB8 HSPB9 HTN3 HTR1A HTR1E HTR1F HTR2C HTR3C HTR3E HTR5A HTRA1 HYCC2 ID1 IDH1 IDI2 IDO2 IFIH1 IFIT1B IFNA10 IFNA14 IFNA16 IFNA21 IFNA6 IFNA7 IFNA8 IFNE IFNW1 IFT70A IGDCC3 IGF1 IGSF10 IGSF11 IHH IHO1 IKZF5 IL12A IL12RB2 IL17A IL1R2 IL1RAP IL23R IL27 IL2RA IL3 IL34 IL40 IL5 INCENP ING2 INHA INSM1 INSYN2A IPO13 IQCC IQCH IQCJ IQUB IRGM IRX2 IRX5 ISL1 ISLR ISM2 ISY1-RAB43 ITIH1 ITPRIPL2 ITSN1 IZUMO1 IZUMO1R IZUMO3 JAML JCAD JHY JKAMP JMJD4 JRKL KASH5 KAT7 KAZALD1 KCNA4 KCNC2 KCNG3 KCNH7 KCNH8 KCNIP1 KCNJ10 KCNJ15 KCNJ16 KCNJ18 KCNK1 KCNMB2 KCNV1 KCTD1 KCTD12 KCTD4 KCTD8 KDF1 KDM4B KDM5A KDM6A KDR KHDRBS2 KIAA0319 KIAA0825 KIF12 KIF19 KIF1B KIF26A KIF4A KIF6 KISS1R KIT KLB KLF11 KLF5 KLF9 KLHL10 KLHL14 KLHL2 KLHL21 KLHL30 KLK14 KLK15 KLK2 KLK4 KLLN KLRF1 KLRF2 KNL1 KPNA7 KREMEN2 KRT222 KRT23 KRT26 KRT40 KRT6C KRT79 KRTAP1-1 KRTAP10-11 KRTAP12-3 KRTAP13-4 KRTAP19-4 KRTAP19-8 KRTAP21-1 KRTAP25-1 KRTAP27-1 KRTAP5-7 KRTAP6-2 KRTAP6-3 KRTAP7-1 KYNU LAMA3 LAMC3 LCA5 LCA5L LCE2A LCE2B LCN1 LDB3 LDHC LDHD LECT2 LELP1 LEMD1 LEUTX LGI1 LGR5 LIPC LIPI LIPJ LIPK LIPN LITAF LMNA LMNB1 LMO3 LMO7 LMX1A LOXHD1 LPAR1 LPAR2 LRAT LRATD1 LRFN5 LRG1 LRIG3 LRMDA LRP1 LRP10 LRPAP1 LRRC10B LRRC15 LRRC17 LRRC2 LRRC27 LRRC38 LRRC4 LRRC43 LRRC69 LRRC75B LRRK2 LRRTM1 LRRTM3 LUM LURAP1 LURAP1L LUZP2 LY6D LY6G6F LYLDT1 LYPD6B LYZL2 LZTS1 LZTS3 MAB21L3 MACROD2 MAGEA4 MAGEA6 MAGEB18 MAGEE2 MAGI2 MAGI3 MAGOH MAL2 MALRD1 MAMDC2 MANSC1 MAP10 MAP7D2 MAP9 MAPK15 MARK1 MAS1L MASP1 MATN1 MBOAT2 MBOAT7 MCAM MCF2L ME1 MEAK7 MECOM MED12L MED18 MED25 MED26 MEIG1 MEIOSIN MEIS3 MEOX2 MET MEX3A MGAM MGAT5B MID1 MIP MKNK2 MKX MLF1 MLF2 MLIP MLN MMD2 MMP10 MMP13 MMP20 MMP27 MMP7 MNX1 MOGAT1 MOK MORN5 MOV10L1 MPP2 MPP3 MPZL1 MRAP2 MRGPRF MRGPRX4 MRO MROH2B MROH9 MRPS7 MS4A1 MS4A13 MS4A4A MS4A6A MSL1 MSRB3 MT1G MTERF2 MTMR11 MTTP MUC13 MUC15 MUC19 MUC22 MUC3A MUC7 MYADM MYBPC1 MYCN MYCT1 MYH2 MYH7 MYL10 MYL4 MYL5 MYL9 MYLIP MYLK3 MYO15A MYO1B MYO7A MYOF MYOM1 MYT1 MZB1 NAGK NALF1 NALF2 NANOGNB NANOS1 NAP1L2 NARF NAT1 NAT16 NBEA NCAM1 NCS1 NDST4 NEBL NECAB1 NEFM NEK2 NETO1 NETO2 NEURL3 NEUROG2 NFIX NGFR NKAIN1 NKAIN2 NKD2 NKX3-1 NKX6-1 NLGN1 NLGN3 NLGN4X NLN NLRC4 NLRP2 NLRP4 NLRP5 NMBR NME5 NMNAT3 NMRK2 NODAL NOS1 NOS2 NOX3 NOXRED1 NPAS3 NPFFR2 NPR3 NPTX2 NPY1R NR1H2 NR2E1 NR2E3 NR2F2 NR4A1 NR5A1 NR5A2 NRG3 NRN1 NRXN1 NRXN3 NSUN7 NTM NTSR1 NUDCD1 NUFIP1 NUP62CL NXPE1 NXPH1 NXPH2 OAF OAS1 ODAD2 ODF1 OGN OLAH OLFM1 OLFM3 OLR1 OMD OMG OPRD1 OPRK1 OPRM1 OR10A3 OR10A5 OR10G4 OR10G7 OR10G9 OR10J1 OR10T2 OR10V1 OR10X1 OR10Z1 OR12D2 OR13C2 OR13C4 OR13F1 OR13J1 OR1C1 OR1E1 OR1L1 OR2A14 OR2A7 OR2AE1 OR2G2 OR2H1 OR2L2 OR2M4 OR2M7 OR2T8 OR3A2 OR4A5 OR4C12 OR4D1 OR4D9 OR4F6 OR4K15 OR4K17 OR4K2 OR4K5 OR4L1 OR4N2 OR4S2 OR4X1 OR51A4 OR51A7 OR51B5 OR51B6 OR51E2 OR51M1 OR51S1 OR51V1 OR52A1 OR52D1 OR52E2 OR52H1 OR52I2 OR52N2 OR52W1 OR56A3 OR56A5 OR5AK2 OR5AR1 OR5AU1 OR5B17 OR5B2 OR5D13 OR5H14 OR5H2 OR5K4 OR5L2 OR5M1 OR5M10 OR5M3 OR5M9 OR5T3 OR6B3 OR6C2 OR6C3 OR6C76 OR6F1 OR6M1 OR6N1 OR6S1 OR6V1 OR6X1 OR7A17 OR7G3 OR8B12 OR8B2 OR8G5 OR8H2 OR8H3 OR8K1 OR8K3 OR8S1 OR8U1 OR8U3 OR9G1 OR9Q2 OSBPL6 OSER1 OSGEPL1 OSMR OSR1 OTC OTOGL OTOP3 P2RY1 P2RY13 PABPC5 PACSIN2 PAFAH1B2 PAGE1 PAGE2 PAH PALM2AKAP2 PAPPA2 PARD6B PASD1 PAX2 PAX5 PBOV1 PCDH1 PCDH15 PCDH20 PCDH8 PCDHA2 PCDHA3 PCDHA6 PCDHB10 PCDHB16 PCDHB2 PCK1 PCP4 PCSK9 PCYOX1 PDCD6IP PDCL2 PDE10A PDE1C PDE2A PDK4 PDLIM1 PEG10 PERM1 PEX11G PGBD5 PGGHG PGK2 PGLYRP1 PGLYRP4 PHACTR3 PHC2 PHF12 PHF13 PHLPP1 PHOSPHO1 PI15 PI4K2A PIEZO2 PITPNM3 PIWIL1 PLA2G2F PLA2G7 PLAAT1 PLB1 PLCH1 PLD5 PLEKHA6 PLEKHG1 PLEKHH2 PLEKHH3 PLEKHS1 PLIN5 PLK3 PLK4 PLPPR1 PLS1 PLSCR2 PLSCR5 PNLIPRP1 PNPLA4 POC1A PODXL2 POF1B POFUT3 POMT2 POPDC3 POTEB3 POU2AF2 POU3F2 PPARGC1A PPARGC1B PPBP PPDPFL PPFIA2 PPM1A PPP1R12B PPP1R14B PPP1R14C PPP1R17 PPP1R1B PPP1R1C PPP1R3A PPP3R2 PPP4R4 PRAME PRAMEF1 PRAMEF10 PRAMEF14 PRAMEF15 PRAMEF4 PRDM13 PRDM14 PRDM16 PRDM5 PRDM9 PRDX1 PRELID2 PRELID3A PRG4 PRKAA2 PRKAR2B PRKG1 PRKG2 PRL PRMT8 PROK1 PROK2 PROX1 PRR23D1 PRRX1 PRSS35 PRSS56 PRSS58 PRUNE2 PRY2 PSAP PSG1 PSG2 PSG3 PSG6 PSG9 PTCHD1 PTCHD3 PTF1A PTGDR2 PTH2R PTPN20 PTPRD PTPRF PTPRH PTPRQ PTPRR PXDNL PYHIN1 QSER1 R3HDM4 RAB11FIP1 RAB11FIP3 RAB40B RAB6D RAC3 RAD51AP1 RAD54B RAD54L2 RAI14 RAMP1 RAMP2 RASIP1 RASSF4 RBBP8 RBBP8NL RBM11 RBM43 RBMXL2 RBP4 RCOR2 REDIC1 RELL1 RELN REM2 REP15 RERGL RFLNB RFPL2 RFPL4AL1 RGMA RGS2 RGS5 RGS6 RGS8 RGSL1 RHAG RHBDL3 RHO RHOXF1 RILPL1 RIMBP3 RIMS1 RIMS2 RIMS3 RIN2 RIT2 RLF RLN1 RNASE12 RNASE9 RND3 RNF133 RNF148 RNF17 RNF180 RNF183 ROBO1 RPE65 RPGRIP1 RPL27A RPS6KA5 RRM2 RS1 RSPO3 RSPO4 RTL1 RTL8B RTN1 RTP1 RUBCNL RUNX1T1 RXFP1 RYR2 S100A16 S100A3 S100A7A S100P S1PR3 SAA2 SACK1A SAG SAMD8 SAMSN1 SASH1 SATL1 SBSN SCAND3 SCG2 SCGB1D1 SCGB1D2 SCIMP SCN11A SCN1B SCN2A SCN2B SCN3B SCNN1G SCP2D1 SCPEP1 SDC3 SDCBP2 SDK1 SDR42E1 SEC61A2 SELE SEMA3A SEMA3G SEMA6D SEMG2 SERPINA5 SERPINB11 SERPINB4 SERPINF1 SERPINI1 SESN2 SF1 SFRP1 SFTPB SFTPC SGCZ SGIP1 SGMS2 SH2D1B SH3BGRL2 SH3RF1 SHBG SHCBP1 SHCBP1L SHISAL1 SHROOM2 SI SIGLEC14 SIGLEC15 SIPA1L2 SKIL SLC10A2 SLC10A6 SLC12A1 SLC12A3 SLC12A5 SLC13A1 SLC13A3 SLC15A4 SLC15A5 SLC17A2 SLC17A4 SLC17A6 SLC1A1 SLC1A2 SLC1A4 SLC22A11 SLC22A13 SLC22A16 SLC25A20 SLC25A21 SLC25A29 SLC25A37 SLC26A3 SLC26A4 SLC27A6 SLC2A13 SLC2A2 SLC2A7 SLC35B4 SLC35C1 SLC35F4 SLC38A11 SLC44A5 SLC46A2 SLC4A1 SLC5A1 SLC5A10 SLC5A12 SLC6A1 SLC6A15 SLC7A10 SLC7A11 SLC7A7 SLC8A2 SLC9A3 SLC9B1 SLC9C2 SLCO2B1 SLITRK2 SLITRK5 SLN SMCO1 SMCO2 SMCO4 SMIM2 SMIM9 SMLR1 SMPDL3A SMPX SMYD1 SNAPC1 SNCA SNIP1 SNX31 SOCS5 SOHLH1 SOHLH2 SORBS1 SOWAHB SOX1 SOX12 SOX14 SOX15 SOX6 SOX9 SP5 SPAM1 SPATA2 SPATA31D3 SPATS1 SPINK13 SPINK8 SPMIP7 SPOCK3 SPPL2C SPR SPRR1A SPRR2A SPRR2G SPTBN5 SPTLC2 SRD5A1 SRL SRPK1 SRPX SRXN1 SSUH2 ST18 STAB1 STAP2 STARD6 STATH STC1 STEAP1 STEAP1B STON1-GTF2A1L STRA6 SULT1C3 SUN3 SVOPL SYCE1 SYCE2 SYCE3 SYF2 SYN1 SYPL2 SYT13 SYT14 SYT6 SYT7 SYT8 TAAR1 TAAR6 TAAR9 TACSTD2 TAF5L TAFA3 TAL2 TAS2R10 TAS2R16 TAS2R38 TAS2R7 TAS2R8 TAS2R9 TAT TBC1D2 TBC1D8B TBR1 TBX1 TBX2 TBX22 TBX5 TCAP TCEAL7 TCF7L1 TCN1 TCN2 TCP11 TDRD6 TDRD9 TEDDM1 TEF TEKT1 TEKT5 TEKTL1 TENM3 TEX13B TEX14 TEX15 TEX29 TEX35 TEX44 TEX55 TFCP2L1 TFEC TFF2 TFPI TFPI2 TGM3 TGM4 THBS1 THSD4 THSD7B THY1 TICRR TIGD1 TIGD3 TIGIT TIMM13 TIMM23B TIMP1 TLE3 TM4SF18 TM4SF4 TMC3 TMCC3 TMEM101 TMEM132C TMEM151A TMEM169 TMEM178A TMEM198 TMEM207 TMEM210 TMEM225 TMEM236 TMEM39A TMEM67 TMIE TMIGD1 TMPO TMPRSS11D TMPRSS15 TMPRSS4 TMSB4X TMT1A TMTC2 TNFAIP8 TNFRSF10C TNFRSF17 TNMD TNNI3 TNP1 TNS1 TOR3A TP53TG3D TP53TG5 TP63 TPBG TPD52L3 TPM1 TPPP2 TPTE2 TRAM1L1 TRAPPC3L TREM1 TREML2 TRH TRHR TRIM2 TRIM43 TRIM48 TRIM49D1 TRIM60 TRIM63 TRIM64 TRIM7 TRIM71 TRIML2 TRMT10A TRPC4 TRPC5OS TRPC7 TRPM6 TRPM8 TRPV6 TSBP1 TSC22D3 TSGA13 TSKS TSKU TSLP TSPAN16 TSPAN19 TSPAN8 TSPYL5 TTC23L TTC39A TTC8 TTK TTLL2 TTPA TUSC3 TWIST2 TXNDC8 TXNRD1 TYR TYRP1 UACA UBA3 UBAP1 UBE2B UBN1 UBQLN3 UBTFL1 UCHL1 UGCG UGT2A1 UGT2B15 ULK2 UPP2 URAD USP29 UTS2B VAMP4 VAMP5 VASH1 VASN VCAN VGLL3 VN1R4 VNN2 VRK2 VRTN VSTM1 VSTM5 VWA3B WDR17 WDR49 WFDC11 WFDC9 WNT2 WNT2B WNT3 WNT3A WNT5A WNT8A WSCD1 WSCD2 WT1 WWC3 XAGE2 XCL1 XDH XKR6 XKR9 XPO6 YOD1 ZBTB6 ZBTB7C ZCCHC14 ZCCHC2 ZDHHC19 ZDHHC23 ZEB2 ZFHX2 ZFR2 ZFYVE1 ZNF117 ZNF135 ZNF197 ZNF212 ZNF214 ZNF215 ZNF221 ZNF229 ZNF239 ZNF248 ZNF285 ZNF302 ZNF319 ZNF347 ZNF385B ZNF500 ZNF556 ZNF586 ZNF587B ZNF594 ZNF605 ZNF665 ZNF677 ZNF695 ZNF705A ZNF705B ZNF705G ZNF711 ZNF726 ZNF746 ZNF804B ZNF90 ZNRF3 ZP3 ZSCAN5B ZSWIM3
